Paper: PMC11883524
Source: Rummagene, which extracts columns of genes from supplementary tables. Genes are given as human symbols even where the study used another organism, and not in the table's order.

Column: TRA-26-e70001.nxml-TABLE_1-Gene
Genes (13): ARCN1, COPA, COPB1, COPB2, GBF1, KDELR2, MIA3, TFG, TRAPPC11, TRAPPC12, TRAPPC2, TRAPPC4, TRAPPC6B
